Paper: PMC6800137
Source: Rummagene, which extracts columns of genes from supplementary tables. Genes are given as human symbols even where the study used another organism, and not in the table's order.

Column: v1.xml-Table_1-Helicase
Genes (22): ACD BLM DDX1 DDX11 DKC1 GAR1 NHP2 NOP10 PIF1 POT1 RAP1A RECQL RECQL4 RECQL5 TEP1 TERF1 TERF2 TERF2IP TERT TINF2 WRAP53 WRN

Column: v1.xml-Table_1-Other
Genes (23): ATM DCLRE1C DDB1 FEN1 HMBOX1 MRE11 MSH2 PARP3 PCNA PML RAD50 RAD51 RAD51AP1 RAD51C RAD51D RAD54L SIRT1 SIRT6 SLX4 SMC5 SMC6 TP53BP1 XRCC6

Column: v1.xml-Table_1-Unnamed_4
Genes (29): ACYP2 BHMT BICD1 CLPTM1L CTC1 CXCR4 DCAF4 DCLRE1B MAD1L1 MCM4 MEN1 MPHOSPH6 MTR MTRR MYC PARP1 PARP2 PIK3C3 PINX1 PRKDC PRMT8 PXK RTEL1 STN1 TNKS TNKS2 UCP2 ZNF208 ZNF676

Column: v1.xml-Table_3-Gene; v1.xml-Table_4-0-_4_years_208; v1.xml-Table_5-Gene
Genes (22): ACD BICD1 CLPTM1L DCLRE1C DDB1 DKC1 FEN1 HMBOX1 MAD1L1 MSH2 MTRR MYC PARP3 PIF1 RAD51D RAD54L RECQL4 RTEL1 SIRT6 SLX4 TINF2 WRAP53
